Paper: PMC12674270
Source: Rummagene, which extracts columns of genes from supplementary tables. Genes are given as human symbols even where the study used another organism, and not in the table's order.

Column: LABT_35_2345238.nxml-Table_2-Gene
Genes (13): MYOD1 CCNE1 CDK1 PCNA MYH3 GAPDH MEF2C CCNA1 MYF5 CCNB1 MYOG CCNE2 MYH6
